Source: Rummagene, which extracts columns of genes from supplementary tables. Genes are given as human symbols even where the study used another organism, and not in the table's order.

Genes (45): SLC2A2 NAT2 TCN1 BET1 FOLH1 LPL CYP27B1 CYP24A1 SLC23A1 PON1 ABCB1 GC PNLIP MAPRE2 SLC2A3 CUBN TTR TCN2 NPC1 ELOVL2 CD36 RPE65 APOB FUT2 ABCG5 SOD2 ISX SREBF2 TCF7L2 SLC19A1 PKD1L2 RBP4 ABCG1 SLC23A2 SCARB1 CXCL8 ABCA1 FOLR1 PNPLA3 SLC10A2 BCO1 SLC46A1 DHCR7 LIPC AMN
Column: MNFR-63-na.nxml--Gene
Caption: responsible for this variation, including the two sodium‐dependent vitamin C transport proteins, SVCT1 and SVCT**2**  Overview of polymorphism in genes involved in the processing of vitamins and β‐carotene by the GITSLC23A1SLC23A2SLC2A2SLC2A3FUT2TCN1TCN2CUBNPON1GIFAMNSLC19A1SLC46A1FOLR1FOLH1RBP4TTRPNPLA3BCO1HLLPLSCARB1CD36ABCA1ABCG5APOBCXCL8ELOVL2ISXLIPCPKD1L2RPE65SOD2TCF7L2SLC10A2GCPNLIPDHCR7ABCB1MAPRE2BET1NAT2CYP27B1CYP24A1SREBF2ABCG1NPC1

Paper: PMC6900003
